Paper: PMC9845284
Source: Rummagene, which extracts columns of genes from supplementary tables. Genes are given as human symbols even where the study used another organism, and not in the table's order.

Column: fgene-13-1070048.nxml--Unnamed_0
Caption: of these genes had no significant difference in mutation frequency between LCLC* and SCLC (**Table 2**)  Comparison of TOP20 driver genes in different lung cancer subtypesTP53LRP1BFAT3FAT1FAM135BKMT2DPEG3SMARCA4ERBB4PTPRTRB1ABCB1APOBDMDEPHA3KDRKMT2CPTPN13PTPRDSPTA1
Genes (17): ABCB1 PEG3 FAT1 KDR ERBB4 PTPRD LRP1B PTPN13 KMT2D EPHA3 FAT3 PTPRT FAM135B APOB KMT2C DMD SPTA1

Column: Table2.DOCX-0-
Caption: Click here for additional data file
Genes (20): FAT3 KMT2C PTPN13 SPTA1 ABCB1 KMT2D PTPRT DMD PEG3 RB1 SMARCA4 FAT1 FAM135B PTPRD KDR TP53 LRP1B APOB ERBB4 EPHA3
